Paper: PMC12534504 (part 3 of 3)
Gene lists read by software from the paper's tables and supplementary files (Rummagene). Names were converted to human gene symbols, whatever the organism studied; row order is not kept.

Column: 41598_2025_20489_MOESM1_ESM.pdf-511-FHDC1
Genes (28): EVC2 TMEM215 ADH1B SETDB1 FAIM2 SIN3A SOX13 ADGRF5 LMOD1 TTN SPATA18 C1QTNF3 FZD3 LGALS8 DPP6 FNDC8 GPR161 SCARA5 UEVLD SLC35A5 ATP13A3 POLR2B RASGRF2 PDIK1L PXK SHF EIF3D CCDC160

Column: 41598_2025_20489_MOESM1_ESM.pdf-512-LOC10012
Genes (31): ZNF329 FAM110B MTF1 CTNNA1 SYNCRIP ZNF540 MTCL2 RFXAP TDRD9 QRFPR SYNDIG1 GEM OR2A1 AUH SEC23A WDFY2 NTRK2 PTPRK PCMTD2 FGF9 FOXJ3 KCNA6 KIAA1210 GNL3L CLGN MRPL30 MICAL2 MPZL2 AHCYL2 MINAR1 MLXIP

Column: 41598_2025_20489_MOESM1_ESM.pdf-513-LOC65125
Genes (30): CLMP ERP27 SUDS3 RCAN3 TNPO3 GEMIN5 PPFIA2 ZSCAN22 EOGT RHOBTB2 GTF3C3 PPP1CB POLR1A MTAP FANCM SCYL2 COL6A3 PRKCI MLH3 LOX CRB1 POFUT4 INPP5F TTC23 DDX50 EDNRB TMEM192 HMGXB3 ALAD RALGPS1

Column: 41598_2025_20489_MOESM1_ESM.pdf-514-NEFL
Genes (29): LRRC55 ZNF83 KLHL29 PGM2 NFYA TBC1D2B CBX7 CFAP43 ACAD10 EXTL2 GCSAML DPYSL2 ALG10 SEMA6C HAND2 ATP11C AFAP1L2 MSX2 ZNF320 HHAT ZNF582 RP2 PER1 IFT54 FIG4 USP33 NOP9 TPM4 WASHC4

Column: 41598_2025_20489_MOESM1_ESM.pdf-515-USP37
Genes (27): ARMCX3 CCKAR DNAJB4 MTO1 CDH5 BOC DHFR2 DCLK2 ARPP19 ZNF132 KANSL3 CBFA2T2 BBS1 FMOD MED20 TGFBR2 CEP85L ELMOD1 PTGS2 DRC3 STX7 CAB39 TNXB SMARCC2 ERCC4 BMP8B GOLGA8G

Column: 41598_2025_20489_MOESM1_ESM.pdf-516-LOC40109
Genes (30): CEP97 CLXN YES1 DLGAP2 INO80 SCAND3 COBL ABO DET1 ITPKB DCAF8 ZNF571 TBX15 PAQR3 ADH1A USP3 ZNF134 DISP1 HYDIN KIF1C TMEM248 PLAGL1 LRATD2 PPIP5K1 FAM78B FAM124B TSPAN7 UBE2H RNPC3 WDR6

Column: 41598_2025_20489_MOESM1_ESM.pdf-517-C9orf144B
Genes (31): ANGPTL7 ZSCAN23 AQP1 ADIPOQ ITSN1 ARHGEF28 BLTP2 DENND5B TIAM1 ZNRF2 CAB39L NUDT10 ZNF550 SAMD8 BMP3 CBR4 ZNF468 SLC35A1 STH NHLRC3 AKAP19 ZNF140 GRIN2B PPP1R15B ZNF224 SRPX FAT2 ITGB1 WDR47 HTR7 NRXN1

Column: 41598_2025_20489_MOESM1_ESM.pdf-518-RNF19A
Genes (24): SMYD1 PGBD3 TPO ABCA10 ASPN SHANK3 SCN2A IQCK UBR2 SOCS4 ARAP3 ST13 ZNF324B FIBIN RPS6KA6 COL28A1 MED28 PMPCB BEND3 PDP1 TUG1 IRS2 PCDHGA4 HPSE2

Column: 41598_2025_20489_MOESM1_ESM.pdf-519-HGF
Genes (29): DNAJC13 IFT140 TP53BP2 GUCY1B1 KDM4C NBPF9 TBC1D8 RTF1 PLPPR5 NNAT DSC3 ACTR8 SORCS1 PTGFR RNF216 ZNF501 SPOCK3 EIF5 CCL14 ZKSCAN7 RFC1 ARL6 HCN1 CSPP1 ARK2N VIPR1 ZNF311 LRCH2 CILK1

Column: 41598_2025_20489_MOESM1_ESM.pdf-520-HOOK1
Genes (29): CORO2A FGD5 SV2B EDA MME QKI SALL2 OR7D2 ZNF554 SPEF2 ZBTB10 CD164 ZBTB18 UBTD2 RBM12 C9orf152 NUP50 RLIG1 RBBP9 RPL26 PDGFC ANKRD10 FAM184B HSD17B4 EMCN ZNF652 WDR26 MAP2K5 USP45

Column: 41598_2025_20489_MOESM1_ESM.pdf-521-N6AMT1
Genes (31): ZNF737 NEK4 RALGPS2 IQCE KCNH8 SLC28A3 NUBPL ITGA7 RORA PODXL SAXO6 AGAP5 MAGEL2 CDH6 SLC25A21 ZNF28 PABPC3 SOWAHA HTR2A EPB41L2 THSD4 SLC25A26 GPIHBP1 LRRC70 EPHA5 MAP3K20 WIF1 PRSS12 GTF2H1 HHIP MIOS

Column: 41598_2025_20489_MOESM1_ESM.pdf-522-TES
Genes (30): MYRIP RBM12B KIAA0586 ABCA6 EEF1AKMT3 NUFIP1 MEIS1 RNF115 BICD1 MYB UQCRC2 ALDH1L2 PCDHA3 HEPACAM FGF20 TSLIG3B PPP2R2A CCDC171 DUOX2 PLPP3 ZNF823 ATP7B KLHL15 TMEM167A BTRC TM9SF3 SYPL2 KIF5B CDH20 CACNB4

Column: 41598_2025_20489_MOESM1_ESM.pdf-523-MYOF
Genes (30): EPPK1 FREM1 POM121 ZNF778 HEYL DCDC1 SH3TC2 TSSK1B AKAP6 ANKRA2 IGF2R RC3H2 CC2D2A CCDC149 USP40 BACE1 KHDRBS3 DLX2 GCFC2 THOC2 CAV1 ZCCHC4 LMBR1 ZNF182 TGFB3 LDHAL6A SUCLG2 ZNF506 NLRP13 DENND5A

Column: 41598_2025_20489_MOESM1_ESM.pdf-524-DNAH6
Genes (30): ZFP36L2 DLC1 GATD1 SLC4A7 AJUBA PDGFRB SLC39A9 TMEM8B ZNF185 PHYHIPL ING5 USP44 ATOSA ITPRIPL2 OAT LRRC37A LGR4 ZNF875 SLC35F5 ATP2B4 ERRFI1 CYP4X1 CSTF2T SEC23IP DACT3 CRY1 TET1 XPO7 PAPPA2 ACVR1

Column: 41598_2025_20489_MOESM1_ESM.pdf-525-C2orf63
Genes (27): SINHCAF CLCA4 RALGAPB BBS7 ELN GLCCI1 OCLN GLYR1 OR1L8 ECRG4 ANKRD31 SPTY2D1 PKHD1 HAUS2 MCC CMTR2 COL8A1 RORB PPARGC1A ZMYM3 MID2 UGGT1 BCOR PRKDC SOX7 GALC RD3

Column: 41598_2025_20489_MOESM1_ESM.pdf-526-CRIPAK
Genes (29): ATXN7 TENM2 FNDC3A PDE12 CUBN CDH11 IGSF11 SYNJ2 PRDM5 MCTP1 THRAP3 PHKA2 ZNF253 CCDC54 OXSR1 ZNF701 GJC1 WSCD1 TIMM21 RPS6 LRRC8B VIRMA HEPN1 DNAAF10 TENM1 ADGRV1 RB1CC1 KBTBD4 FHL1

Column: 41598_2025_20489_MOESM1_ESM.pdf-527-NGFR
Genes (29): PCDHB7 INKA2 KLHDC8A ZNF43 SLX4IP PLS3 L3MBTL3 NOM1 FGF7 RRH GPR75 PHYHD1 ZNF366 CYB5D1 UBR5 KDR ZNF2 C1orf21 SLC5A1 ADNP TMEM100 CACNA1C METTL2B CFAP44 OSMR SEPTIN8 PCNX1 SPG11 TNRC18

Column: 41598_2025_20489_MOESM1_ESM.pdf-528-WDR60
Genes (30): SERPINB5 HECTD4 ZNF658 SLC27A6 RNF168 PPP1R1A ACO1 NUDT12 MMRN1 ZXDB ACOX3 CLDN20 MYNN POPDC1 ZNF780A CNST GBE1 LRRC37A LRRIQ1 PHF6 TRUB1 PAWR LHFPL6 NMD3 UBE3B SLC6A15 SNRNP200 SNX25 SLC44A5 WNK1

Column: 41598_2025_20489_MOESM1_ESM.pdf-529-PSMD5
Genes (32): CORO2B TAF4B DNAJB7 PTPN12 CPSF6 FUT9 GABRA2 STT3B ENTPD3 KLHL33 ALDH1A2 RPA1 NPAS2 VPS54 NFXL1 AGL TLE2 GNAI1 NOA1 FBXW11 VANGL2 WNT2B RNF152 TM4SF18 MYH9 CHST6 FAM133B ZNF670 ANO1 NXPE2 PBX1 KERA

Column: 41598_2025_20489_MOESM1_ESM.pdf-530-EEF1G
Genes (30): MED21 EDN3 KRAS TIA1 SPATA31H1 ZNF525 C2CD5 ATAD2B PTPDC1 HNRNPA1 RSL1D1 ANKS1B UTP15 BACH2 LEFTY2 BTBD19 NEUROG2 ZNF646 IGF1 GLT8D2 SF3A1 SLC30A6 ANKMY2 UGT2B28 BCL2L11 GASK1B SPATA46 POLR3B IQCH ZNF808

Column: 41598_2025_20489_MOESM1_ESM.pdf-531-PEG3AS
Genes (31): CFAP46 MPPED2 CRACR2A ZNF548 QRICH1 ABHD18 CMTM1 NCKAP5 NIN CAPRIN1 GPLD1 ZNF461 CLK1 IGF1R TBC1D19 TRMT10A KCND3 SOS1 NCKAP1 USP19 CTC1 UHRF2 TMEM87A PIGA PLP1 SERAC1 ZNF425 MPZL1 ODR4 SMG6 SKIL

Column: 41598_2025_20489_MOESM1_ESM.pdf-532-CADM2
Genes (28): PTPRT ZNF443 OGA AGTR2 ZBED5 IRAK1BP1 TMTC3 OXR1 PCMTD1 STEAP1 HOXA4 PID1 MIER1 SFRP1 FHL5 NDST3 ASB3 ZNF841 MRPS27 TTC21B MBD5 SHISA2 GRHL1 ARHGEF1 FBLIM1 NRG3 PGM2L1 SHISA3

Column: 41598_2025_20489_MOESM1_ESM.pdf-533-NCRNA00
Genes (31): TLL1 IKBKB PPIL6 PKD2 TMEM232 NUP98 SUN1 NUP160 SLC7A3 PLEKHG3 ZCWPW2 GTPBP10 PRRC1 ZNF595 LRP1 ZFC3H1 ZBTB43 ANKH LRRFIP1 ESCO1 TMEM182 WDR7 RNF185 ZNF792 FGF1 KIAA1586 TRIM33 PTCH1 PAX9 TSGA10 DELE1

Column: 41598_2025_20489_MOESM1_ESM.pdf-534-TJP2
Genes (29): SEPSECS ZNF655 FANK1 KSR2 NOL9 PCF11 C15orf62 USP51 CEP83 STAM2 SLC5A4 ZNF440 SNX19 ALCAM ATF7IP CALN1 MAN2A1 CPD RPS6KA3 TTC14 CEP120 CRTC3 GLI1 SPARCL1 ARHGEF3 RGS17 ATP1B2 MED13L DAB2IP

Column: 41598_2025_20489_MOESM1_ESM.pdf-535-MPP6
Genes (31): KLHL7 SESTD1 ZNF449 TIGD4 LONRF2 ASB14 ZNF677 SLC18A2 NFIB G3BP2 VPS13B ZNF761 USP31 SCN5A PPARA ECT2L IRF2BP2 GMEB1 ATXN3 TOMM20 CASK ZNF502 TIGD6 MANSC1 NRG1 VTCN1 AK5 IL13RA1 EVC IRAK3 ZBTB6

Column: 41598_2025_20489_MOESM1_ESM.pdf-536-MRAP2
Genes (31): TCF4 ERBB4 DNAJC21 ZNF117 DCLK3 ANGEL1 PTBP2 EEF1B2 ZNF662 SLC35F1 TBX3 GRAMD2B CNN3 EMSY UBXN7 BORCS7 ANKAR ISCA1 ZNF500 TP53BP1 ZNF17 NOSTRIN C14orf132 LRRC3B PCDHGA7 TMOD3 RDX RAD52 KIAA1614 OR6F1 ZNF638

Column: 41598_2025_20489_MOESM1_ESM.pdf-537-FAM48B1
Genes (27): GNG7 PCDHGB3 MATN3 TAFA2 DENND4A EPAS1 ERO1B ELP1 DNAJC27 RYR2 BAG4 CCDC181 NHSL1 ZNF566 ACAP2 BLOC1S5 AVL9 NLRP8 CLASP1 ADAM12 CRISPLD1 CCDC66 FGF10 KLHL42 ARMH4 SMR3B KAT6B

Column: 41598_2025_20489_MOESM1_ESM.pdf-538-SPDYE5
Genes (28): CLEC16A EHBP1 ARMCX2 DR1 SLC37A3 ZNF143 MTERF1 CLPX ASTN1 SLC16A7 PCDHA10 MECOM PRPF39 CADPS2 ZNF626 H2AZ2 CROT GATM SPTLC1 PSKH1 ZNF230 PLCZ1 KLHL18 CEP170 CSNK1E KDM6A TRIM2 CAV2

Column: 41598_2025_20489_MOESM1_ESM.pdf-539-SETMAR
Genes (31): GSPT2 CNTN3 PODN LIG4 SMG1 GIPC2 HYCC2 DUSP19 LRAT ETAA1 GALNT4 TNFRSF19 SEMA6A HDHD2 VPS13C NIF3L1 MICU2 ZNF142 SLC24A2 ZFP36L1 NCOA4 LRRC57 LRRN3 ERI2 FBXO21 FBN1 MAML1 IL33 IFT81 FAM13C PLPPR1

Column: 41598_2025_20489_MOESM1_ESM.pdf-540-CCDC39
Genes (30): LIMS1 GLIS3 AK9 TMEM35A BTBD9 TXNDC16 THAP2 NUP153 MDM4 RUFY2 AK3 MINDY3 RGPD6 FBXO34 ZBTB40 RSL24D1 FOCAD MATCAP2 HIVEP1 SOSTDC1 TUBGCP3 ARSJ PCDHB3 EML5 TSPAN11 SOX9 RECK RBM25 SHPK ERCC8

Column: 41598_2025_20489_MOESM1_ESM.pdf-541-TNNI1
Genes (32): HOXA9 PTPN9 PM20D2 LRP12 HS2ST1 ZNF354B RHBDD1 AGFG1 SDE2 ZNF528 RGS5 ARHGAP42 JAM2 HS6ST2 MTHFR NAB1 LRRC49 SNX9 KCNS2 SPOPL DIP2B PCDHGB7 CREBL2 PCNP CTTNBP2 DENND2C PLCB4 SFMBT2 CALD1 ATP8B1 ANKRD36 ZFP69B

Column: 41598_2025_20489_MOESM1_ESM.pdf-542-DMTF1
Genes (30): CA3 SAMD5 JAG1 ZC3H7B RPL17 FDXACB1 SPTLC2 TARBP1 SLC40A1 ECM2 MRI1 RPGR MSH3 SRPK2 FOXJ2 RXRA SPRING1 PROSER3 HPGD RBMS2 NEO1 PLD5 HINT3 POC1B NHSL2 TMEM237 RNF146 TRMT61B UBN1 ESYT2

Column: 41598_2025_20489_MOESM1_ESM.pdf-543-C14orf49
Genes (32): SRSF11 ZNF669 GID4 GARNL3 PTPRM ELMOD2 USP8 RBBP6 TADA1 CAVIN2 MOSPD2 SCN4A MAB21L1 TAL1 HP1BP3 VSTM4 PIEZO2 FBXW7 TRIM32 PDS5A ABI2 HTR1B TWF1 RBMX C11orf42 TAS2R31 SLC25A46 ZNF415 KLHL31 RPS4X LAMTOR3 CNTNAP3

Column: 41598_2025_20489_MOESM1_ESM.pdf-544-TRMT5
Genes (30): ZNF562 THBS4 ZNF596 PWWP2A BCAR3 CIC STK32A PAK3 SLC17A7 GHR ZSCAN26 SP3 HOXA3 RBPMS ZNF765 PCYOX1 UTP20 EFNB3 MEF2D CCL16 WWC1 GPRASP3 TSPAN9 CPEB4 SYNE2 PPP2CB SLAIN2 SLC25A12 CDH8 RABGEF1

Column: 41598_2025_20489_MOESM1_ESM.pdf-545-RNF186
Genes (30): ZNF543 SYNPO MAP2K4 SLC25A16 SPOCK1 DNAH7 SLC26A3 CCDC144A BMP5 CPEB1 JADE1 TIMP3 LRRC4C TRAM2 ITGB3 CHST3 KDM5A TRIM58 MAP4K3 PDGFRA PPP1R12A DSC2 PER3 ZKSCAN3 MYOM3 YTHDC1 GPD1L NIPSNAP2 ANTXR1 KLF5

Column: 41598_2025_20489_MOESM1_ESM.pdf-546-PEG3
Genes (29): GALNT7 SNX16 LMAN1 OMD RNF11 HNMT FRZB DUSP16 SGMS2 TNR EPHA3 RBM7 SUFU CCDC15 PIAS1 SLC35D1 EXPH5 NEDD9 SSTR1 VWA2 MPRIP ZNF396 TBC1D4 PANK3 SHLD2 BAHCC1 DTX4 FZD8 ZNF181

Column: 41598_2025_20489_MOESM1_ESM.pdf-547-HEG1
Genes (29): NRP1 PIAS3 CDC42BPA EBF3 DOCK7 ISLR2 HEY2 INHBB IGSF10 ZNF429 NOTCH4 NKAPD1 TMT1A PPTC7 CHN1 ETV3L ST13 UBR1 PWWP3B TMEM117 GALNT15 RBBP5 CDC50A CTBP2 LGTN MAK BMP2K SNAP91 LRRC58

Column: 41598_2025_20489_MOESM1_ESM.pdf-548-ACSL3
Genes (28): AFTPH AASDH SLC16A9 CEMIP2 TSSK4 TRIM44 CHAMP1 ZNF559 MAP1B KRCC1 KLHL11 RCOR3 CAT LYST CABCOCO1 MCPH1 FIGN CLK4 COG5 METTL15 DTWD1 CD46 RAPGEF6 ZNF25 SGSM2 AHI1 GPR153 DHX9

Column: 41598_2025_20489_MOESM1_ESM.pdf-549-KLF9
Genes (30): DIP2A PIWIL2 TMEM67 TMEM233 KCNJ16 PDLIM5 PPM1A MAML2 EDNRA STUM LYSMD3 PYROXD1 SNX18 RAB14 FEZ1 PIK3R1 FOXO1 VPS53 PYGO1 CCDC121 EPS8 ERBB3 UNC5B GPATCH11 TAS2R10 ZNF322 NSD1 METTL9 LPAR4 NT5DC1

Column: 41598_2025_20489_MOESM1_ESM.pdf-550-CDH13
Genes (31): LRFN5 PDZRN3 SPDYE1 ATP8A2 WWC2 RPP14 SYPL1 SLC14A1 FZD7 CHL1 UBXN2B ZMIZ1 GNPTAB PNISR TRHDE CYTH3 DSP ZNF609 SATB1 ADCY6 POGK TC2N ZNF483 ENPP3 ABLIM1 CYB5R5 CLVS2 SEPTIN7 GSK3B TEK ASXL1

Column: 41598_2025_20489_MOESM1_ESM.pdf-551-PRICKLE1
Genes (30): SH2D4A PLEKHA1 NFIA PPP1R13B FRK GRIN2A B3GALT1 DZIP1 RPRD1A TSHZ3 TMEM151A AFDN TAOK1 ITGBL1 ZNF136 RAI1 PPIL4 ZFPM2 TAC1 PIGK TCF7L2 RPL7L1 BMI1 SOWAHC MSL2 ZDBF2 C6 TTLL11 CD93 PRND

Column: 41598_2025_20489_MOESM1_ESM.pdf-552-IGF2
Genes (31): LMBRD2 ZCCHC14 POM121C RIF1 RAB6C BAG5 PLN STAT5B USP47 DNAJB14 BTBD3 NIPAL2 MYCBP2 HIP1 ARMCX5 GDF10 RHPN2 SBF2 ARGLU1 PHC3 RBSN CPLANE1 PIAS2 TTC19 CCNY TECPR2 HOXA2 CX3CR1 EPB41L4A PCYT1B ZNF146

Column: 41598_2025_20489_MOESM1_ESM.pdf-553-DDX46
Genes (30): CHIC1 FRRS1 EGR1 ITPR1 RNF217 CREBZF CLCN6 ZBTB35 BBX CDC50B KL NDNF DNAJC16 NEFM RFX7 GRIA4 NECTIN1 SLC26A2 MATR3 ZNF254 ROCK2 GLI2 ZZEF1 RNF128 NAALAD2 RELN HERPUD2 DHX15 TTC23L CHD9

Column: 41598_2025_20489_MOESM1_ESM.pdf-554-EHHADH
Genes (32): ZMYM4 PHC1 ALMS1 BMPR1A PELI2 VWA5A CAMTA2 RIMOC1 CHPT1 RAB3GAP1 TDRD3 ZNF277 CRY2 HMG20A CUL4A BNC2 WASF3 ZBTB8A PDE1A OBI1 TBCK STK38L UGGT2 NUP54 CALCRL SNCA PLEKHA6 PHF8 ZNF843 RUNDC3B NEK7 NF1

Column: 41598_2025_20489_MOESM1_ESM.pdf-555-CELF1
Genes (29): TCN1 ANKRD6 NLGN4X ZNF625 ARID1A F2R DSG1 SHISAL1 UBR3 PAX6 ITGA6 CXADR RGPD5 RBM47 NCOR1 EFCAB6 NMNAT1 C1QL3 LCORL TNS2 IFT88 KCTD3 RFTN2 GAS7 NR2F1 ZNF532 TBX18 POLK MACF1

Column: 41598_2025_20489_MOESM1_ESM.pdf-556-KIAA1191
Genes (27): PPFIBP2 PRTG FILIP1 WDR48 SETD9 CLDN19 TENT2 NAP1L2 TRAK2 TBC1D13 SYNE3 CREB3L2 NUMB DBX2 ACAD8 MAP3K13 ZNF286A CDH17 NIPAL1 FLNB EFHC1 TRDMT1 ZNF248 CACHD1 ZBED8L KCNMB4 PCSK5

Column: 41598_2025_20489_MOESM1_ESM.pdf-557-FBXO38
Genes (32): RABGAP1 POT1 IRS4 MEIS2 ZNF121 DOCK5 CBLB ZBTB11 SPRY4 PRIMPOL GPR176 RSBN1L TMEM220 FBXW8 ZNF776 NHS NUCKS1 N4BP2 POLH GREB1L NIBAN1 TTC17 CDC40 SNX27 PDCL FYRD1 B3GAT2 DKK2 ERG KLHL27 NPY2R ARHGEF9

Column: 41598_2025_20489_MOESM1_ESM.pdf-558-RNF169
Genes (29): ABCG2 FAM227B ALDH1A3 ARID4A TSC22D2 IFT172 PTGIS PHF10 ZNF304 TRIM66 TBC1D16 PGAP4 MIEF1 NR1D2 USP54 ATF6 KBTBD3 PRPF8 SUMF1 ZNF611 TGFB2 RBM5 PMEPA1 SPON1 CBLL1 EHMT1 TET3 ZC2HC1A NCOA1

Column: 41598_2025_20489_MOESM1_ESM.pdf-559-ETV1
Genes (27): ZNF519 KDM7A SETD5 TMTC4 SOWAHB CDC42BPB NOS1AP EYA3 ETFDH KBTBD2 LZTS1 DGKB ABCC9 ELK3 DOC2B CWF19L2 SEL1L NRF1 CASP8AP2 AVPR1A PELI1 ZNF763 REL SPIN3 PCGF3 TIMM10B IQSEC1

Column: 41598_2025_20489_MOESM1_ESM.pdf-560-TCEAL7
Genes (31): MEOX2 MTUS1 RBM3 ZNF283 ZNF317 SAMTOR RTL6 ZBTB38 NBPF15 ACVR2A NUP133 SNCAIP IQUB ZDHHC17 ZMYM1 MOB1B ZHX2 ZNF780B PAPOLG REV1 TFAM BROX LOXHD1 USP49 CDO1 LCOR IFT80 EHF ZRANB1 TRAF6 PLXNB1

Column: 41598_2025_20489_MOESM1_ESM.pdf-561-STOX2
Genes (29): IRF6 CNKSR2 SYDE2 EFCAB13 PKNOX1 NTN4 ZNF493 TM9SF2 CCDC50 DOCK4 ZNF318 RSPH3 FAM8A1 TNNI3K IL6ST RBAK ABCB7 MAN1A2 POLR1F DUSP4 PRKCA SHANK1 ARFGEF2 KCNAB1 TMEM260 NBPF15 B3GLCT RPRD2 CXXC4

Column: 41598_2025_20489_MOESM1_ESM.pdf-562-FBXL13
Genes (31): YTHDF3 SCN3B TYW3 RERGL FAM76B PTPRB ZNF487 RIC1 NHLRC2 GPRASP1 TMF1 PPM1L CYFIP1 BBOF1 LRRN1 REV3L ZNF441 ZNF708 NMBR GORAB ARID4B GPATCH8 TRIQK PPP1R9A SPTAN1 LDLRAD4 GOLGA4 RBM41 SLC30A9 ALS2 ARSD

Column: 41598_2025_20489_MOESM1_ESM.pdf-563-ARSH
Genes (28): PLSCR4 HECTD2 ARL15 MANEA JCAD SEC16B ESRRG PRKD1 LIFR RCHY1 MORC3 HIPK2 RBM27 BNIP3L ENTPD7 ATP1A2 CUL3 SH3RF2 PGBD4 LATS2 ANXA3 UBE2G1 ABHD13 TMEM26 VCAN ZXDA MMUT SACM1L

Column: 41598_2025_20489_MOESM1_ESM.pdf-564-ARRDC3
Genes (29): BTBD8 OTUD7B SLC11A2 CHST9 MBNL3 LMBRD1 ASXL3 CYYR1 PCDH18 CHDH TRIM4 IPO8 CNOT7 OTUD4 ARHGAP4 RPL10A PERP GOLGB1 ARHGEF3 LRRC8A FEM1C EIF2A SNAP23 FAM131B CAMSAP1 SLC5A3 NUDT11 ALX4 RASEF

Column: 41598_2025_20489_MOESM1_ESM.pdf-565-MYLK
Genes (30): TAS2R3 LRIG1 MICAL2 KATNAL1 MYO5C ADGRL3 SLC35E1 SCN9A ANKRD12 DOP1A CPEB3 SNRK PRRG3 HYCC1 LARS1 RICTOR ZMYM5 RPL4 SRCAP FKTN ZDHHC21 CCDC158 ERMAP RIOK3 RASL11B SH3BP4 ZNF24 CGGBP1 RCBTB1 SLC25A24

Column: 41598_2025_20489_MOESM1_ESM.pdf-566-AGPAT5
Genes (32): PDZD2 INTS6 SLC35B4 RPL22 HACD2 HSPG2 OPRPN SLC38A11 MIER3 ARFIP1 SNX12 RPL6 SBNO1 SMIM14 INPP4B GALNT1 LRIG3 ANAPC1 OGN DDAH1 MNT XIRP2 HEATR5A WDR20 ZNF417 STMN2 MFAP3 ABL1 UNC79 PRKN PTPN3 TOPORS

Column: 41598_2025_20489_MOESM1_ESM.pdf-567-DNAH5
Genes (31): NFIC ZNF264 ZNF599 TMEM47 ZNF709 DAAM1 C7 MPP7 SEMA6D CCDC122 SVEP1 WAPL ARL6IP5 HNRNPH2 PCDHB12 CLOCK ZFP3 EMP1 SCAPER IPO7 P2RY1 SORCS2 TBC1D8B SF3B1 SOBP ARIH1 ATPSCKMT PDK4 TPT1 BRPF3 TRIP11

Column: 41598_2025_20489_MOESM1_ESM.pdf-568-BRD1
Genes (30): WNT5A TMEM43 KRIT1 FKBP14 MSMP ARHGAP1 KLHDC1 ITFG2 SOCS2 ADAM22 PARVA ZNF829 ZNF594 XIAP KPNA5 PPL ZNF45 LIMD1 TAS2R5 ATP1A1 KDM3A CCP110 SKIC3 CHN1 ZNF22 ETNK1 LRCH3 FCER1A DDI2 COL25A1

Column: 41598_2025_20489_MOESM1_ESM.pdf-569-TSLP
Genes (29): BCLAF3 SPIN4 ITGA10 PHLDB2 PNMA2 ZNF644 PEX1 NEK5 PDE10A SVIL SLC35A3 GNE ALG13 EGFR STON1 IP6K1 EEA1 PACRG KLF13 CAPN7 MED12 DNM3 SUCLA2 SLITRK3 GRB10 PTPN13 ZNF260 AR ICE2

Column: 41598_2025_20489_MOESM1_ESM.pdf-570-GALNT10
Genes (31): SEPTIN11 ITPR2 FYCO1 ZNF333 ARID2 URB1 LAMC1 ZNF383 RAG1 SHE ZNF10 MYOCD HIPK1 DCHS1 HERC1 AOC3 APP MRE11 TTLL5 ZBTB1 ZNF234 RPS6KA2 FOXO4 FBXL17 GUCY1A2 PPM1F NBPF1 SLC44A1 PDE1C AHR HGSNAT

Column: 41598_2025_20489_MOESM1_ESM.pdf-571-GFM1
Genes (30): GULP1 PLA2G12A WDR19 UBE4A LRBA PKD1 ZNF570 RBMS3 DLG2 AP1AR ZNF793 SCN3A VCL GK5 RNF144B GLUD1 PTPN11 ARFGEF3 LRRC40 CITED2 ERBIN KANK1 MAP4K5 ZNF189 LRIG2 ZSCAN20 NOL8 SLC38A2 RELCH DGKH

Column: 41598_2025_20489_MOESM1_ESM.pdf-572-C22orf29
Genes (31): SNX29 GORASP1 ZNF529 PACSIN2 MYLK4 ARHGEF3 ANGEL2 PRMT9 ARHGAP5 WDR27 ZNF585A ZBTB16 CCDC85A PROS1 CASZ1 CRBN CARNMT1 DDR2 MGA MBTD1 KCTD1 CPS1 CASTOR2 ADAMTS3 KANSL1L GUCY1A1 RASSF9 ZNF567 PIK3R4 IBA57 UHMK1

Column: 41598_2025_20489_MOESM1_ESM.pdf-573-PVRL3
Genes (29): DDX3X MTREX GMCL2 WWTR1 ENAH CDK13 RPL3 FUBP3 BHLHE41 CARMIL1 MAMDC2 DNAI4 STK32B MAVS TSPYL1 RNF150 PPP4R2 ZFR ARHGAP6 RLIM ACADM KRABD2 SLC30A4 BIRC6 TAB2 EFCAB14 KDM5B ZBTB4 RANBP3L

Column: 41598_2025_20489_MOESM1_ESM.pdf-574-PLD2
Genes (29): APOOL NBPF3 PPFIBP1 TSC22D1 LEPROT XPR1 BICC1 MYOM1 FER LUC7L2 JAM3 RSF1 DLG1 LUZP2 NUP58 PJA2 ERMP1 TBCEL SENP6 TAS2R4 ZNF431 CCNG1 CLDN8 RAB4A KCTD10 PIK3C2G CHRM3 SPECC1L ZNF70

Column: 41598_2025_20489_MOESM1_ESM.pdf-575-MYO5B
Genes (30): ATF2 ZNF69 DYM GLCE ZNF223 LUZP1 ZNF740 FAM171B SORBS2 AQR GNPDA2 RGP1 RBM33 CEP192 PDE5A KIAA0232 CACNA2D2 PTPRF HEATR1 NUAK1 IKZF5 APAF1 PCCA CSNK1G3 ACADL FOXC2 NEDD4L ZNF774 MAGEE2 SPATA13

Column: 41598_2025_20489_MOESM1_ESM.pdf-576-FRY
Genes (28): CNTN1 GXYLT2 SULT1C4 RMND5A FHOD3 TUT7 ZNF721 C1QTNF7 ZNF214 ZNF197 SNRNP48 FMO5 PCDHB4 RPL7 SLC35E2B CNOT6L TRMT13 PCDHGA3 NRIP2 POMK YPEL1 CRYBG3 MAPKBP1 RC3H1 ZNF555 ALPK3 ABRAXAS1 FAM47E

Column: 41598_2025_20489_MOESM1_ESM.pdf-577-NTRK3
Genes (31): FAM120B ADGRL2 BDP1 KDSR CYBRD1 ZNF558 MN1 FGF14 ADAM10 SON NAV3 ZNF577 PKN2 COG6 VAMP4 RNF141 SREK1 ZNF711 PIKFYVE KIAA0753 WNK1 RUNX1T1 PCDHB15 PDSS2 CRKL ZNF845 KAT6A KANSL1 PCDHB11 DNMBP BRWD3

Column: 41598_2025_20489_MOESM1_ESM.pdf-578-TRIM23
Genes (28): ATP1B1 DAG1 KLF8 NAP1L3 GLUD2 IQGAP2 ZNF718 HTR1F ZNF608 SCN2B ZNF790 GLI3 TOB2 RASA2 ATF1 THSD7A UBE3A SHQ1 HOXA5 C6orf120 TSPYL4 ZNF862 DCUN1D4 WEE1 PRP4K OR2L13 GOLIM4 EP400

Column: 41598_2025_20489_MOESM1_ESM.pdf-579-SPRY1
Genes (32): KANK2 ZNF436 LNX2 AFF4 FOXN3 ATG2B ZNF624 CRTAC1 PROX1 MRTFB ZNF284 OR2C1 HIF1AN ZEB1 ALKBH8 JADE3 ENTPD4 NBEA RLF LTBP2 SIAE ZNF660 ST6GAL2 BCL9 ZNF454 UCP1 PDCD6IP RCOR1 SLC60A2 TRRAP KIAA0825 CDC73

Column: 41598_2025_20489_MOESM1_ESM.pdf-580-OPCML
Genes (31): TPCN1 DDI2 EVI5 YLPM1 PHLPP1 WDFY3 TNS1 MAPK1 CTDSPL C5 EXTL3 PCM1 AFF2 ERN1 GABRB2 PRR14L MTMR10 ZFTA DSC1 WDR11 ABCA8 ATRN RPL5 TMEM181 TCAF1 NCOA2 SLC30A5 RAP1GAP GAREM1 ZCCHC24 ZSCAN12

Column: 41598_2025_20489_MOESM1_ESM.pdf-581-KIAA1737
Genes (30): ZNF175 EDIL3 IPMK ZNF491 FEM1B ATM ZDHHC3 MAN1A1 PPP1R3B ZNF496 FAT3 ICE1 TBC1D12 MSANTD2 NCBP3 RHOJ TRAPPC11 HRNR TFCP2 DYNC1I2 DCAF1 SCAMP1 ZNF665 DSEL POFUT3 RPL15 TUBE1 GCC2 SP4 PCDH11X

Column: 41598_2025_20489_MOESM1_ESM.pdf-582-USP12
Genes (28): ZNF782 UFL1 PRRC2C SHANK2 PDE8B NEDD4 FAM20B ZNF678 MIDEAS N4BP2L2 NLGN1 SLC24A1 TTC33 RANBP6 TBC1D32 GPATCH2L SCAF11 SLC2A13 UBL3 EPC2 OPHN1 PARD6G ZC3H14 PHF3 MLEC ZNF518A PRLR CASD1

Column: 41598_2025_20489_MOESM1_ESM.pdf-583-ZNF202
Genes (28): SH3PXD2B TSHZ2 MASP2 TRPM7 BCHE CTTNBP2 SAV1 ZNF84 IGSF3 SPTB UBE4B TENM4 HOXA7 RHOBTB1 TNRC6A AASS NDFIP2 KCTD16 PIANP NADK2 TNS3 PARD3B CCNT2 PCDHGA2 SPEN SMAD1 GNAL ZNF471

Column: 41598_2025_20489_MOESM1_ESM.pdf-584-LRP2BP
Genes (30): ZNF605 BBS9 MYO6 UBE2Q2 HERC4 ZNF470 USPL1 ROR1 ADGRA3 MAP3K9 ZNF227 AKAP13 APBA1 EDEM3 KIT PHF20 NPHP3 SENP7 CLMN SLMAP PLEKHA7 NR3C2 ROCK1 INO80D HMGXB4 KBTBD6 PRKAA2 CNTN4 NOTCH2 CRIM1

Column: 41598_2025_20489_MOESM1_ESM.pdf-585-ADNP2
Genes (31): APC SH3BGRL CGNL1 SLC38A1 PCDH1 KLHL4 SEMA3C RO60 PHIP AGAP1 CACNA1D PER2 IGIP ZBTB20 RANBP2 KCTD20 ANKS1A ZNF391 ZFP28 SERINC5 GON4L RASA1 ZNF141 BBS10 ALG10B NPAT AKT3 MON2 AQP4 LEPR DCAF17

Column: 41598_2025_20489_MOESM1_ESM.pdf-586-C7orf63
Genes (31): INIP RNF2 SGCD GTF2A1 NIPSNAP3B CYTL1 DMD SLC1A7 SRSF8 PRAG1 NFAT5 PURB PALS1 TIRAP ZNF268 ZBED3 C22orf23 CENPC RBM26 TRPC1 GTF3C4 BAZ2B FCF1 TPP2 ZNF521 EPM2A PRDM2 SSPN PTPN14 CTDSPL2 ZBED4

Column: 41598_2025_20489_MOESM1_ESM.pdf-587-NFRKB
Genes (27): MPZL3 IQGAP1 BACH1 MEGF8 RNMT NIPAL3 ZBTB37 PKP4 MIGA1 PTAR1 PCDHGA5 PABPC4L ZNF527 ADCYAP1 KLHL8 MAGI3 PURG MYH10 SERINC1 DEPTOR MYBPC1 CREBRF TLK1 DIS3 SLK SEC24B BLOC1S6

Column: 41598_2025_20489_MOESM1_ESM.pdf-588-ZNF551
Genes (31): EXOC6B PATJ TNPO1 KLHL28 PCDHGA6 YPEL2 ZNF236 METTL25 ITGA2 SWAP70 ADGRB3 DPY19L4 NBAS EIF4EBP2 ERCC6 CD302 ACER2 SLC25A40 SC5D MBNL2 ZNF627 TOR1AIP2 SHROOM4 ZMAT1 ZNF160 IPO5 XYLT1 FBXO3 ZNF641 RGPD3 ZNF844

Column: 41598_2025_20489_MOESM1_ESM.pdf-589-KDM6B
Genes (31): DSG2 CEP350 USP46 LANCL1 MYH11 JRK TRMT9B ZFHX4 ZNF426 SMCR8 ZFP14 FARP1 MTX3 POLI ZNF785 CAMSAP1 ZMAT3 KRABD5 ZNF813 PIK3C3 MXI1 PGM5 ZNF619 TAF1L STEAP2 MECP2 COG3 INSR ERCC6L2 KIAA1217 TRAK1

Column: 41598_2025_20489_MOESM1_ESM.pdf-590-WDR31
Genes (32): ZNF81 TAF1 GATAD2B RWDD4 LMTK2 MTMR6 TEDDM1 SWT1 ZNF510 SMYD4 PHF2 IMPG1 CHSY1 ENTPD5 IREB2 GIGYF2 PLEKHA5 EP300 DCAF16 LAMA2 PRICKLE2 NIPBL MEX3C AFF1 STXBP5 ZXDC PPP1R1B PEX26 SPTBN1 WDR82 EFNB2 TMEM245

Column: 41598_2025_20489_MOESM1_ESM.pdf-591-LONRF1
Genes (30): CTNND1 ZNF180 HECTD1 PUM2 EYS ZNF585B ZNF451 PDPR ASPH ZNF292 PCNX4 PLXNA4 GTF2IRD2 QSER1 LRCH1 STAG1 IRGQ AEBP2 ZC3H11A HCAR1 FZD1 EPG5 PACRGL STARD13 SAP30L METTL16 TSTD2 ZNF221 ZC3HAV1 OGT

Column: 41598_2025_20489_MOESM1_ESM.pdf-592-AKAP12
Genes (28): TNKS DCBLD2 RTTN PREX2 UTP25 ZYG11B SNX29 CUL5 RNF111 LZTFL1 MAPK8 REST SORBS1 ZNF697 ZFYVE16 SESN1 INTU LPP FAM13B TPR HERC2 MAP3K7 ZNF514 WDPCP CHM CDC14C STRN ITGA9

Column: 41598_2025_20489_MOESM1_ESM.pdf-593-DSTYK
Genes (30): AGO4 ANKRD17 PRSS35 TJP1 UBN2 FAM168A FGD4 SPRY2 SMC5 TGFBR1 SMARCC1 RAPGEF5 NSUN7 ATE1 RAB27B ZFP2 KIAA1549 MOSMO KDM3B UTP14C HLF JMJD1C PSD3 RGS7BP C5orf24 GPR107 DICER1 SLC10A6 THSD7B TCF12

Column: 41598_2025_20489_MOESM1_ESM.pdf-594-ATXN1L
Genes (28): EIF3A DHX33 ZNF727 ZNF345 CCDC186 TNKS2 RNF38 NOTCH3 KIAA1958 HMCN1 CA5B CBX6 ARHGEF3 FRMD6 ZBTB34 ZNF423 DENND11 ARL10 SP1 DPP8 DUSP6 ZNF347 PTGR3 LCOR PDZD8 DTWD2 ZNF573 TTC28

Column: 41598_2025_20489_MOESM1_ESM.pdf-595-BRD3
Genes (32): GTF2IRD2 ZNF836 PALLD EBF2 NBPF14 BLTP1 PFAS KIAA1671 RGPD4 ZNF225 ZBTB26 VPS50 SACS TOGARAM1 BKGD NAV2 ZNF561 CHD2 ITGA8 ABL2 ZNF654 ATG14 TLN2 PREPL CLN8 XPO4 ZNF12 ZNF354C PRKG1 MACF1 ASXL2 BRD10

Column: 41598_2025_20489_MOESM1_ESM.pdf-596-SERTAD4
Genes (30): DPY19L3 FAM117B ZNF169 ZNF420 SCYL3 TEAD1 CSDE1 NKAIN2 SEMA3E LIMCH1 TASOR GALNT11 RGMB TOM1L2 STAG2 NEU3 VPS13D TSHZ1 RIMS3 ARHGAP1 SMAD2 UTRN TRIM13 DIP2C SKI RBM15B WRN SRFBP1 ATP7A FAT1

Column: 41598_2025_20489_MOESM1_ESM.pdf-597-PIK3C2A
Genes (30): RAPGEF4 DGKI SECISBP2 ALDH6A1 ZSCAN25 ARL13B BMPR2 MAML3 DOK6 GRIP1 IPO11 KCNIP4 TMTC2 ZNF507 FCHO2 ARHGAP35 SUSD6 SETBP1 ZMYM2 KATNIP DCP2 EPC1 DMXL1 FLRT2 ITGAV ZC3H7A SLC9D1 TMC5 NAPEPLD DENND4C

Column: 41598_2025_20489_MOESM1_ESM.pdf-598-LIMA1
Genes (28): ZNF430 ZNF770 FRMD4B KCTD18 KIAA1328 DCP1A WDR37 WASL TOR1AIP1 ANK3 ATRX CHD3 HACE1 NKTR ZDHHC20 RNF144A FAM161B ZNF281 PEAK1 ZNF649 DOCK1 KLHL24 KMT2C USF3 MMP16 CDK14 RFLNB RAD54L2

Column: 41598_2025_20489_MOESM1_ESM.pdf-599-USP34
Genes (31): RNF125 ETV3 PTPRG CLASP2 KIF13B SETD2 ZNF800 UACA MGAT5 DENND6A PPIP5K2 GNA11 DGKD GAB1 NEK1 SEPTIN10 SPRED1 TANC1 FAT4 KLHL9 SLC16A12 SMARCA2 SCN4B DBT ZBTB41 COL14A1 CEP162 MDN1 KIF27 TNRC6B LEMD3

Column: 41598_2025_20489_MOESM1_ESM.pdf-600-SLC12A6
Genes (30): ANO6 SASH1 ATXN1 ST8SIA6 FERMT2 ZNF33A MAP3K1 CTNNB1 PDE11A RERE HIPK3 FZD4 PDE3A GPALPP1 ANKRD28 ZZZ3 ZNF699 ZNF148 GTF2I EEF2K CCNG2 BOD1L1 CDK19 ZNF397 ANKRD36 BTAF1 ADAMTS5 NBPF10 TRIO PIBF1

Column: 41598_2025_20489_MOESM1_ESM.pdf-601-FLG
Genes (29): ZNF704 CDKL5 PDGFD SCAF8 USP53 SRRM2 ZNF717 SNX13 ZNF432 VHL SH3RF1 RASSF6 RAPGEF2 FOXP2 RAPH1 CEP44 TMX3 ZBTB14 DST TTBK2 ZNF614 GSTCD SIRT1 VWA8 MEGF9 HMBOX1 MKLN1 ZNF445 H6PD

Column: 41598_2025_20489_MOESM1_ESM.pdf-602-MSRB3
Genes (30): CTIF GTF2IRD2 OSBPL8 MTR BCKDHB MINDY2 TAB3 HOXA6 PDS5B PIGN GNAQ CLCN3 ZNF791 PAN3 ARHGEF7 RPS6KA5 OTUD3 PABIR1 C4orf36 NAA16 RSBN1 ZNF568 DOCK9 TOP2B JMY RUNX1 MTMR3 VPS4B GMCL1 SLC25A36

Column: 41598_2025_20489_MOESM1_ESM.pdf-603-SOCS7
Genes (31): ZC3H13 ZNF616 KREMEN1 CHN2 CDC14B PRRC2B SETD7 ARHGEF1 MICU3 ZNF280D BCLAF1 ANKRD50 TSPAN6 KBTBD7 MTMR9 ZNF395 KLHDC10 GNG12 LTN1 ZNF615 ZNF749 IMPACT WDR36 SPATA6 FNBP1L ZSCAN30 MARF1 ZKSCAN1 ATP2B1 ZNF41 KLHL2

Column: 41598_2025_20489_MOESM1_ESM.pdf-604-CBL
Genes (29): FBXW2 CFAP97 ZNF407 PLEKHM3 CREB1 ZNF827 LYRM7 CSRNP3 ZMYND11 NATD1 FBXL18 PLA2R1 PRKAR2A MTMR12 MYSM1 SCN7A ZNF33B KMT2E CRK EEF2 GPRASP2 AKAP9 ZC3H6 GNRHR FBXO30 KLHL20 ZHX3 KLF7 ARHGEF1

Column: 41598_2025_20489_MOESM1_ESM.pdf-605-FOXO3
Genes (31): PGAP1 HEATR5B NUP43 LRP4 GARRE1 RASAL2 RFX3 CLDN12 SMAD5 TRAPPC8 AKAP11 WDR35 PKP2 VPS13A RYK SMAD9 ZNF112 KLF12 ARNT MBLAC2 FOXO3B TSC1 NBEAL1 ZKSCAN8 ZFP37 MYO9A ATP9B RYBP DNAAF9 ELF2 SCAI

Column: 41598_2025_20489_MOESM1_ESM.pdf-606-DYNC2H1
Genes (30): DIXDC1 GOPC PUM1 VPS36 TBC1D5 CREBBP ERC1 AMOTL1 SLC12A2 SNX30 ZBTB44 AHNAK CARF ARID1B ZNF621 TCP11L2 GABPA FNIP2 PBRM1 RAB33B MPDZ MCM9 SPRED2 CBX5 VGLL4 PDPK1 TET2 SLC39A10 WASF2 SIK2

Column: 41598_2025_20489_MOESM1_ESM.pdf-607-CCNI
Genes (30): POGZ RNF180 TTC3 YAP1 ARID5B ZNF713 GPAM OSBPL1A PPP1R12B SH3D19 KCTD7 APPL1 IL17RD TGOLN2 ZC3H12B NDST1 FOXK1 RREB1 SLC23A2 BICRAL CTDSP2 SLIT2 LSM11 LRP6 AFAP1 MED23 LATS1 APPL2 PRKAA1 SORL1

Column: 41598_2025_20489_MOESM1_ESM.pdf-608-DDX17
Genes (31): ACVR2B BICD2 HBP1 ASH1L FBXL3 NALCN EEF1A1 RPS3A MAP3K4 CRAMP1 KIRREL1 SOCS6 SPIN1 SMAD4 ASB1 TBC1D14 HOOK3 SEMA5A PTPN21 CEP68 MAGI1 RBFOX2 CCDC93 THRB SOCS5 SOS2 KMT2A PRKAB2 CYP20A1 LCA5 PRDM10

Column: 41598_2025_20489_MOESM1_ESM.pdf-609-SHPRH
Genes (16): HDAC4 TMEM168 USP22 KIAA1143 CMTM4 ARB2A SH3PXD2A NR2C2 MIB1 ATF7 EIF3L FAM168B UNC119B EIF4B BTBD7 MTURN
